Paper: PMC13032883
Gene lists read by software from the paper's tables and supplementary files (Rummagene). Names were converted to human gene symbols, whatever the organism studied; row order is not kept.

Column: v1.xml-TABLE_1-Gene_symbol
Genes (15): NAA40 GNPNAT1 ATAT1 NAA20 KAT8 NAA35 MCM3AP NAA80 NAT9 NAA38 KAT7 NAA16 ELP3 KAT6B NAA30
